Source: Rummagene, which extracts columns of genes from supplementary tables. Genes are given as human symbols even where the study used another organism, and not in the table's order.

Genes (5): CDK1, CXCR2, HOXA13, IGFBP5, MDK
Column: diagnostics-14-02061.nxml-Table_1-Biomarker; diagnostics-14-02061.nxml-Table_4-Unnamed_0

Genes (7): CCL16, CDK1, CXCR2, HOXA13, IGFBP5, MDK, NDC80
Column: diagnostics-14-02061.nxml-Table_3-Biomarker_Gene

Paper: PMC11431456
